Paper: PMC11966042
Source: Rummagene, which extracts columns of genes from supplementary tables. Genes are given as human symbols even where the study used another organism, and not in the table's order.

Column: DataSheet1.pdf-1-GENE
Genes (8): ACTB JAK1 NES PAX6 POU5F1 SOX1 SOX2 TYK2

Column: DataSheet1.pdf-2-Unnamed_0
Genes (7): ADK DCK HPRT1 NR3C1 STAT1 STAT2 TK1
